Source: Rummagene, which extracts columns of genes from supplementary tables. Genes are given as human symbols even where the study used another organism, and not in the table's order.

Genes (20): ALAS2, BAG1, CA1, CDC34, DMTN, FKBP8, GSPT1, GUK1, GYPC, HBA1, HBA2, HBB, MIMS2, PTMS, RPIA, SLC25A39, TFDP1, UBXN6, VWCE, YBX3
Column: fimmu-15-1397629.nxml-Table_3-Ensemble_ID

Genes (18): ALAS2, BAG1, CA1, CDC34, DMTN, FKBP8, GSPT1, GUK1, GYPC, HBB, MIMS2, PTMS, RPIA, SLC25A39, TFDP1, UBXN6, VWCE, YBX3
Column: fimmu-15-1397629.nxml-Table_3-Gene_Symbol

Paper: PMC11330807
